Gene lists read by software from the paper's tables and supplementary files (Rummagene). Names were converted to human gene symbols, whatever the organism studied; row order is not kept.

Genes (8): C7 C2 C6 C4A C12orf57 C9 C5 C3
Column: nihms240719.nxml--Cluster
Caption: and chemokines known to play important roles in the innate or adaptive immune system (**Table 2**)  Transcriptional changes of novel pyocyanin-responsive genes involved in airway inflammation and responses to oxidative stress in airway epithelial cellsIL11IL19IL20IL24IL1R2CXCL2CXCL3CCL20CXCR4CRYABSCARA3SNCADHRS2DDIT3DUSP1HMOX1SOD2S100A7PTGS2

Genes (19): IL20 IL1R2 IL19 S100A7 CXCR4 DHRS2 CXCL3 CRYAB IL24 CXCL2 SOD2 DUSP1 CCL20 SCARA3 IL11 HMOX1 PTGS2 SNCA DDIT3
Column: nihms240719.nxml--Gene_symbol

Paper: PMC3026888
